Paper: PMC12400679
Source: Rummagene, which extracts columns of genes from supplementary tables. Genes are given as human symbols even where the study used another organism, and not in the table's order.

Column: Table_1.docx-0-Gene_name
Genes (7): FTH1, GPX4, HMOX1, IL6, NQO1, SLC7A11, TFRC
